Paper: PMC9134808
Source: Rummagene, which extracts columns of genes from supplementary tables. Genes are given as human symbols even where the study used another organism, and not in the table's order.

Column: HEP4-6-1482.nxml--Gene
Caption: levels of candidate genes known to be related to cancer biology than did group **2**  Candidate Gene Expression in Group 1 Versus Group 2Group 1NOTCH1EPCAMKRT8STAT3CDH1MKI67PROM1ASGR2VIMPOU5F1CD44NANOGCCND1KIT
Genes (14): ASGR2, CCND1, CD44, CDH1, EPCAM, KIT, KRT8, MKI67, NANOG, NOTCH1, POU5F1, PROM1, STAT3, VIM
